Source: Rummagene, which extracts columns of genes from supplementary tables. Genes are given as human symbols even where the study used another organism, and not in the table's order.

Genes (2055): AARSD1, AATF, ABCE1, ABHD14B, ABL1, ABRAXAS1, ABT1, ACD, ACHE, ACKR3, ACSF2, ACTC1, ACTL6A, ACTR5, ACTR8, ACVRL1, ADCYAP1, ADCYAP1R1, ADIPOQ, ADRA1D, ADRA2A, AEN, AGO1, AGO2, AGO3, AGO4, AICDA, AIFM1, ALKBH1, ALKBH2, ALKBH3, ALKBH7, ALKBH8, ALYREF, ANAPC1, ANAPC10, ANAPC11, ANAPC13, ANAPC15, ANAPC16, ANAPC2, ANAPC4, ANAPC5, ANAPC7, ANG, ANGEL1, ANGEL2, ANGPT1, ANGPT2, ANGPT4, ANGPTL1, ANGPTL2, ANGPTL3, ANGPTL4, ANGPTL5, ANGPTL6, ANGPTL7, ANKMY1, ANKRD1, ANKRD10, ANKRD11, ANKRD12, ANKRD13A, ANKRD13B, ANKRD13C, ANKRD13D, ANKRD16, ANKRD17, ANKRD18A, ANKRD18B, ANKRD49, ANXA1, ANXA10, ANXA11, ANXA13, ANXA3, AP5S1, AP5Z1, APAF1, APBB1, APBB1IP, APC, APC2, APCDD1, APCDD1L, APCS, APEX1, APEX2, APLF, APOBEC1, APOBEC2, APOBEC3A, APOBEC3A_B, APOBEC3C, APOBEC3D, APOBEC3F, APOBEC3G, APOBEC3H, APOLD1, APOM, APTX, AREG, ARID3A, ARID3B, ARID3C, ARPP21, ARRB2, ASCC1, ASCC2, ASCC3, ASF1A, ASH2L, ASTE1, ASZ1, ATAD5, ATF1, ATF2, ATF7IP, ATF7IP2, ATG13, ATM, ATMIN, ATP23, ATP5IF1, ATR, ATRAID, ATRIP, ATRN, ATRNL1, ATRX, ATXN3, ATXN3L, AXIN2, AZGP1, BABAM1, BABAM2, BACC1, BACH1, BAD, BAG6, BAK1, BANF1, BANF2, BARD1, BATF, BATF2, BATF3, BAX, BAZ1A, BAZ1B, BAZ2A, BBC3, BCCIP, BCL11B, BCL2, BCL2A1, BCL2L1, BCL2L10, BCL2L11, BCL2L12, BCL2L13, BCL2L14, BCL2L15, BCL2L2, BCL2L2-PABPN1, BCL3, BCL6, BCL6B, BCLAF1, BICDL1, BICDL2, BID, BIRC5, BIVM-ERCC5, BLM, BLMH, BLTP3A, BLTP3B, BMP4, BMP5, BMP6, BMPR2, BOK, BOLA2, BOLA2B, BOP1, BRAT1, BRCA1, BRCA2, BRCC3, BRD4, BRIP1, BRIX1, BRSK1, BTAF1, BTG2, C1QTNF1, C1QTNF2, C1QTNF3, C1QTNF4, C1QTNF5, C1QTNF6, C1QTNF7, C1QTNF8, C1QTNF9, C1QTNF9B, C3AR1, CACYBP, CALR, CALR3, CAMTA1, CAMTA2, CARMIL2, CASKIN1, CASKIN2, CASP14, CASP2, CASP3, CASP9, CASZ1, CAVIN3, CBS, CBX8, CCAR2, CCDC13, CCDC134, CCDC136, CCDC137, CCDC138, CCDC34, CCDC42, CCDC6, CCDC60, CCDC61, CCDC62, CCDC63, CCDC66, CCDC68, CCDC69, CCDC7, CCDC70, CCDC71, CCDC71L, CCDC73, CCDC74A, CCDC74B, CCDC77, CCDC78, CCDC88A, CCL2, CCL20, CCL21, CCL22, CCL23, CCL24, CCL25, CCL26, CCL27, CCL28, CCN2, CCNA2, CCNB1IP1, CCND1, CCNE1, CCNE2, CCNH, CCNK, CCNO, CD28, CD40, CD40LG, CD44, CD74, CDAN1, CDC14B, CDC25A, CDC25C, CDC34, CDC42, CDC42BPA, CDC42BPB, CDC42BPG, CDC42EP1, CDC42EP2, CDC42EP3, CDC42EP4, CDC42EP5, CDC42SE1, CDC42SE2, CDC45, CDC5L, CDC6, CDC7, CDC73, CDCA5, CDCP2, CDIP1, CDK1, CDK10, CDK11A, CDK11B, CDK12, CDK13, CDK14, CDK15, CDK16, CDK17, CDK18, CDK19, CDK2, CDK20, CDK2AP1, CDK2AP2, CDK5RAP3, CDK7, CDK9, CDKN1A, CDKN1B, CDKN2A, CDKN2AIP, CDKN2D, CDT1, CEBPG, CECR2, CENPF, CENPS-CORT, CEP104, CEP164, CEP63, CERS1, CETN2, CFAP73, CGNL1, CHAF1A, CHAF1B, CHCHD2, CHCHD5, CHCHD6, CHD1L, CHD2, CHD5, CHEK1, CHEK2, CHIC1, CHRAC1, CHRNA4, CHTF18, CHTF8, CIB1, CIDEA, CIDEB, CINP, CIZ1, CLCF1, CLOCK, CLP1, CLSPN, CLU, CLUH, CLUL1, CNOT1, CNOT10, CNOT11, CNOT12, CNOT2, CNOT6, CNOT6L, CNOT7, CNOT8, CNTD1, COP1, CPSF1, CPSF2, CPSF3, CRADD, CRIP1, CRIPTO, CRLF1, CRLF2, CRLF3, CRY1, CRY2, CSF2, CSF2RA, CSF2RB, CSNK1D, CSNK1E, CST3, CSTF1, CSTF2, CSTF2T, CSTF3, CTC1, CTCF, CTCFL, CTDP1, CTLA4, CTNNB1, CUL4A, CUL4B, CXCL12, CXCL8, CYCS, DAB2IP, DACH1, DBF4, DBF4B, DBR1, DCAF1, DCLRE1A, DCLRE1B, DCLRE1C, DCP1B, DCP2, DCPH1, DDB1, DDB2, DDIAS, DDIT3, DDIT4, DDIT4L, DDTL, DDX1, DDX10, DDX11, DDX17, DDX18, DDX19A, DDX19B, DDX39A, DDX39B, DDX5, DDX50, DDX51, DDX52, DDX53, DDX54, DDX55, DDX56, DDX59, DEK, DEUP1, DFFA, DFFB, DGCR8, DGKZ, DHFR, DHX36, DICER1, DIS3, DIS3L, DIS3L2, DISP3, DKC1, DMAP1, DMC1, DNA2, DNAAF5, DNAJA1, DNAJA3, DNAJC2, DNAJC21, DNAJC22, DNAJC24, DNAJC25, DNAJC25-GNG10, DNAJC27, DNAJC28, DNASE1, DNASE1L1, DNASE1L2, DNASE1L3, DNASE2, DNASE2B, DNMT1, DNMT3A, DNMT3B, DNMT3L, DNTT, DNTTIP1, DNTTIP2, DPPA3, DRC2, DRC7, DROSHA, DSCC1, DTD1, DTL, DTX3L, DUSP1, DUSP10, DUSP11, DUSP12, DUSP14, DUSP15, DUSP16, DUSP18, DUSP19, DUSP28, DUSP3, DUSP7, DUT, DXO, DYRK1A, DYRK2, E2F1, E2F7, E2F8, E4F1, EDIL3, EEF1E1, EEPD1, EGF, EGFL6, EGFL7, EGFL8, EGFLAM, EGFR, EGLN3, EHMT1, EHMT2, EID3, ELAC1, ELAC2, ELL3, EME1, EME2, EMSY, ENDOD1, ENDOG, ENDOU, ENDOV, ENPP1, ENPP2, ENPP3, ENPP7, EP300, EPC2, EPHA2, EPHB1, EPHB2, EPHB3, EPHB4, EPHB6, EPO, EPOR, ERCC1, ERCC2, ERCC3, ERCC4, ERCC5, ERCC6, ERCC6L, ERCC6L2, ERCC8, EREG, ERI1, ERI2, ERI3, ERN1, ERN2, ESCO1, ESCO2, EXD1, EXD2, EXD3, EXO1, EXO5, EXOG, EXOSC1, EXOSC10, EXOSC2, EXOSC3, EXOSC4, EXOSC5, EXOSC6, EXOSC7, EXOSC8, EXOSC9, EYA1, EYA2, EYA3, EYA4, EZH2, FAAP100, FAAP20, FAAP24, FAM111A, FAN1, FANCA, FANCB, FANCC, FANCD2, FANCD2OS, FANCE, FANCF, FANCG, FANCI, FANCL, FANCM, FBH1, FBXO31, FBXO4, FBXO40, FBXO41, FBXO42, FBXO43, FBXO44, FBXO45, FBXO46, FBXO47, FBXO48, FBXO6, FBXW7, FEM1B, FEN1, FGF10, FGFR4, FHIT, FIGN, FIGNL1, FIGNL2, FKBP6, FMN2, FNIP2, FOS, FOSB, FOSL1, FOSL2, FOXL2, FOXM1, FOXN3, FOXO1, FOXO3, FOXO4, FOXP1, FOXP3, FRRS1, FRRS1L, FSHR, FTO, FYRD1, FZR1, G3BP1, GABRE, GADD45A, GATAD2A, GATAD2B, GATM, GDF1, GDF2, GDPGP1, GEN1, GGN, GGNBP2, GIGYF2, GIN1, GINS1, GINS2, GINS3, GINS4, GJA1, GJA10, GLI1, GLI2, GLRX2, GMCL1, GML, GMNC, GMNN, GNAS, GNL1, GPER1, GPHB5, GRB2, GREM1, GRHL2, GSK3A, GSK3B, GSTK1, GTF2H1, GTF2H2, GTF2H2C, GTF2H2C_2, GTF2H3, GTF2H4, GTF2H5, GTPBP4, GTSE1, GYS1, GZMA, H1-0, H1-7, H1-8, H2AC1, H2AC25, H2AX, H2BC1, H3-3A, H3-4, H3C1, H3C14, H3C15, H4C1, HARBI1, HAUS3, HAUS7, HBEGF, HCRT, HCRTR1, HCRTR2, HEATR1, HEATR3, HEATR4, HEATR5A, HEATR5B, HEATR6, HELB, HELLS, HELQ, HEMK1, HFM1, HGF, HGFAC, HIBADH, HIC1, HINFP, HIPK1, HIPK2, HIRIP3, HLTF, HMGA1, HMGA2, HMGB1, HMGB2, HMGB3, HMGN1, HMOX1, HORMAD1, HRAS, HSCB, HSPA1A, HSPA1B, HSPA5, HSPD1, HTRA2, HUS1, HUS1B, HUWE1, ID3, IER3, IER3IP1, IFI16, IFNG, IFNGR1, IFNGR2, IFT38, IGF1, IGF1R, IGFBP4, IGHMBP2, IKBKB, IKBKE, IKBKG, IL10, IL10RA, IL10RB, IL2, IL20, IL20RA, IL20RB, IL21, IL21R, IL22, IL22RA1, IL22RA2, IL23A, IL23R, IL24, IL25, IL26, IL27, IL27RA, IL2RA, IL2RB, IL2RG, IL3, IL31, IL31RA, IL32, IL33, IL34, IL36A, IL36B, IL36G, IL36RN, IL37, IL3RA, IL4, IL4I1, IL4R, IL6, IL6R, IL6ST, IL7R, IMMP2L, IMPG1, IMPG2, INF2, ING2, ING4, ING5, INIP, INO80, INO80B, INO80C, INO80D, INO80E, INPP5K, INS, INS-IGF2, INSC, INSIG1, INSIG2, INSL3, INSL4, INSL5, INSL6, INSM1, INSM2, INSR, INSRR, INTS11, INTS3, INTS7, IRF3, IRF7, ISG15, ISG20, ISG20L2, ITGA1, ITPR1, ITPR2, ITPR3, ITPRIP, ITPRIPL1, ITPRIPL2, ITSN1, ITSN2, JADE1, JADE2, JADE3, JAML, JMY, JUN, JUNB, JUND, KARS1, KASH5, KAT5, KAT7, KCNK2, KCTD13, KDM1A, KDM1B, KDM2A, KGD4, KIDINS220, KIF22, KIN, KITLG, KIZ, KLF4, KLHDC3, KMT2A, KMT2E, KMT5A, KPNA1, KPNA2, KPNB1, KRABD2, KREMEN1, LAMTOR1, LAMTOR2, LAMTOR3, LAMTOR4, LAMTOR5, LDLRAD1, LEF1, LIG1, LIG3, LIG4, LIN9, LINS1, LMTK2, LONP1, LRIF1, LRWD1, LYN, LYNX1, MACROD1, MACROD2, MAD2L2, MAEL, MAP1S, MAP2K6, MAP3K20, MAPK1, MAPK10, MAPK11, MAPK12, MAPK13, MAPK14, MAPK15, MAPK1IP1L, MAPK3, MAPKAPK2, MARF1, MAS1, MAS1L, MASTL, MATR3, MBD1, MBD3, MBD3L1, MBD3L2, MBD3L3, MBD3L4, MBD3L5, MBD4, MC1R, MCIDAS, MCL1, MCM10, MCM2, MCM3, MCM3AP, MCM4, MCM5, MCM6, MCM7, MCM8, MCM9, MCMBP, MCMDC2, MCRS1, MCTS1, MDC1, MDM2, MDM4, MEGF10, MEGF11, MEGF6, MEGF8, MEGF9, MEIOB, MEN1, METTL25B, MFRP, MGME1, MGMT, MICA, MICAL1, MICAL2, MICAL3, MICALL1, MICALL2, MIER3, MIF, MIF4GD, MIPEP, MIS18A, MKI67, MLH1, MLH3, MMS19, MMS22L, MNAT1, MND1, MNDA, MOAP1, MORC1, MORC2, MORC3, MORC4, MORF4L1, MORF4L2, MOV10, MOV10L1, MPG, MPHOSPH8, MRE11, MRPL44, MRPS11, MRPS21, MRPS26, MRPS30, MRPS31, MRPS33, MRPS34, MRPS35, MRPS9, MSH2, MSH3, MSH4, MSH5, MSH6, MSX1, MTA1, MTA2, MTHFS, MTOR, MTRR, MUC1, MUC12, MUC13, MUC15, MUC16, MUC17, MUC19, MUS81, MUTYH, MYBBP1A, MYC, MYCBP, MYCBP2, MYCBPAP, MYCL, MYCN, MYCT1, MYO18A, MYO6, N4BP2, N4BP2L1, N4BP2L2, NABP1, NABP2, NACC2, NAP1L1, NASP, NBN, NCBP1, NCBP2, NCOA6, NDFIP1, NDRG1, NDUFA13, NDUFAF2, NEIL1, NEIL2, NEIL3, NEK1, NEK10, NEK11, NEK4, NEK6, NEXMIF, NF2, NFATC2, NFATC2IP, NFATC4, NFIA, NFIB, NFIC, NFIL3, NFIX, NFKBID, NFRKB, NHEJ1, NIFK, NIPBL, NKX3-1, NME1, NME1-NME2, NME2, NMNAT1, NOCT, NOL8, NOL9, NONO, NOP14, NOX4, NPAS2, NPLOC4, NPM1, NPM2, NPPC, NRGN, NSD2, NSD3, NSMCE1, NSMCE2, NSMCE3, NSMCE4A, NT5E, NT5M, NTHL1, NUAK1, NUDT1, NUDT10, NUDT11, NUDT12, NUDT13, NUDT14, NUDT15, NUDT16, NUDT16L1, NUDT17, NUDT18, NUDT19, NUGGC, NUP98, NUPR1, NUPR2, NYAP1, NYNRIN, OAS1, OAS3, OBI1, OGA, OGG1, OLIG1, OLIG3, ORC1, ORC2, ORC3, ORC4, ORC5, ORC6, OSGIN1, OTOP1, OTUB1, PAK3, PALB2, PAN2, PAN3, PAPOLB, PAPOLG, PARG, PARM1, PARN, PARP1, PARP10, PARP11, PARP12, PARP14, PARP15, PARP16, PARP2, PARP3, PARP4, PARP9, PARPBP, PAXIP1, PAXX, PCBP4, PCF11, PCLAF, PCNA, PDE12, PDGFA, PDGFB, PDGFC, PDGFRA, PDGFRB, PDS5A, PEA15, PEDS1, PEDS1-UBE2V1, PELO, PGAP1, PGAP2, PGBD3, PHB1, PHB2, PHF1, PHF10, PHF11, PHF12, PHF13, PHF14, PHF19, PHLDA3, PIAS4, PICK1, PID1, PIDD1, PIF1, PIK3CA, PIK3R1, PINX1, PIWIL2, PIWIL3, PIWIL4, PLA2G1B, PLA2R1, PLAAT1, PLAAT2, PLAAT5, PLD6, PLK1, PLK3, PLK5, PMAIP1, PML, PMS1, PMS2, PNKP, PNPT1, PNRC2, POLA1, POLA2, POLB, POLD1, POLD2, POLD3, POLD4, POLE, POLE2, POLE3, POLE4, POLG, POLG2, POLH, POLI, POLK, POLL, POLM, POLN, POLQ, POLR2A, POLR2B, POLR2C, POLR2D, POLR2E, POLR2F, POLR2G, POLR2H, POLR2I, POLR2J2, POLR2J3, POLR2K, POLR2L, POP1, POP4, POP5, POP7, POT1, PPARG, PPARGC1A, PPARGC1B, PPIA, PPIL2, PPIL3, PPIL4, PPIL6, PPP1R15A, PPP1R8, PPP2CA, PPP2R1A, PPP2R5C, PPP4C, PPP4R2, PPP5C, PPT2, PRDM1, PRDM10, PRDM11, PRDM12, PRDM13, PRDM14, PRDM15, PRDM16, PRDM9, PRIM1, PRIM2, PRIMPOL, PRKAR1B, PRKCD, PRKCG, PRKD2, PRKDC, PRMT5, PRMT6, PRMT7, PRPF19, PRPF31, PRPSAP1, PRPSAP2, PRRT1, PRSS53, PSEN1, PSMA1, PSMA2, PSMA3, PSMA4, PSMA5, PSMA6, PSMA7, PSMA8, PSMB1, PSMB10, PSMB11, PSMB2, PSMB3, PSMB4, PSMB5, PSMB6, PSMB7, PSMB8, PSMB9, PSMC1, PSMC2, PSMC3, PSMC3IP, PSMC4, PSMC5, PSMC6, PSMD1, PSMD10, PSMD11, PSMD12, PSMD13, PSMD14, PSMD2, PSMD3, PSMD4, PSMD5, PSMD6, PSMD7, PSMD8, PSMD9, PSME1, PSME2, PSME3, PSME4, PSMF1, PSMG1, PTGES3, PTGES3L, PTGES3L-AARSD1, PTK2, PTK2B, PTMS, PTPN1, PTPN11, PTPN12, PTPN13, PTPN14, PTPN18, PTPRA, PTPRB, PTPRC, PTPRCAP, PTPRD, PTPRE, PTPRF, PTPRG, PTPRH, PTPRJ, PTPRK, PTPRM, PTPRN, PTPRN2, PTPRO, PTPRQ, PTPRR, PTPRS, PTPRT, PTPRU, PTPRZ1, PTTG1, PTTG1IP, PURA, PWWP3B, PXDNL, PYCARD, RAD1, RAD17, RAD18, RAD21, RAD21L1, RAD23A, RAD23B, RAD50, RAD51, RAD51AP1, RAD51AP2, RAD51B, RAD51C, RAD51D, RAD52, RAD54B, RAD54L, RAD54L2, RAD9A, RAD9B, RAG1, RAG2, RAN, RANBP1, RANBP10, RANBP17, RANBP2, RANBP3, RANBP3L, RANBP6, RANBP9, RANGAP1, RANGRF, RASSF1, RBBP4, RBBP5, RBBP7, RBBP8, RBBP8NL, RBM14, RBM14-RBM4, RBM38, RBM4, RBMS1, RBPJ, RBPJL, RBPMS2, RBX1, RCHY1, RCL1, RDM1, REC114, REC8, RECQL, RECQL4, RECQL5, REPIN1, REV1, REV3L, REXO1, REXO2, REXO4, RFC1, RFC2, RFC3, RFC4, RFC5, RFWD3, RGCC, RGN, RHNO1, RIBC1, RIDA, RIF1, RIGI, RINT1, RLF, RMI1, RMI2, RMND1, RNASE1, RNASE10, RNASE11, RNASE12, RNASE13, RNASE2, RNASE3, RNASE4, RNASE6, RNASE7, RNASE8, RNASE9, RNASEH1, RNASEH2A, RNASEH2B, RNASEK, RNASEL, RNASET2, RNF168, RNF169, RNF2, RNF20, RNF207, RNF208, RNF212, RNF213, RNF214, RNF215, RNF216, RNF217, RNF220, RNF222, RNF223, RNF224, RNF24, RNF25, RNF26, RNF8, RNH1, RO60, RPA1, RPA2, RPA3, RPA4, RPAIN, RPL22, RPP14, RPP21, RPP25, RPP25L, RPP30, RPP38, RPP40, RPS21, RPS27A, RPS27L, RPS3, RPS3A, RPS6KA6, RPSA, RRM1, RRM2, RRM2B, RRS1, RTEL1, RUVBL1, RUVBL2, S100A11, SAPCD1, SAPCD2, SCAND3, SENP2, SERPINF2, SESN1, SESN2, SET, SETBP1, SETD1A, SETD1B, SETD2, SETD3, SETD4, SETD5, SETD6, SETD7, SETD9, SETDB1, SETDB2, SETMAR, SETX, SFN, SFPQ, SFR1, SFRP2, SGK1, SH2B1, SHC1, SHE, SHISA5, SHPRH, SIN3A, SIRT1, SIRT4, SIRT6, SKIL, SLBP, SLC12A9, SLC25A33, SLC30A9, SLC50A1, SLC5A6, SLX1A, SLX1B, SLX4, SLX4IP, SMARCA1, SMARCA5, SMARCAD1, SMARCAL1, SMARCB1, SMC1A, SMC3, SMC5, SMC6, SMG1, SMG6, SMUG1, SMYD2, SNAI1, SNAI2, SNAPC1, SNAPC2, SNAPC3, SNAPC4, SNAPC5, SND1, SNRPA1, SNW1, SOX4, SOX7, SP100, SPARCL1, SPATA18, SPATA22, SPDYA, SPI1, SPIDR, SPO11, SPRED1, SPRED2, SPRTN, SRGN, SRPK1, SRRM1, SRRM2, SSBP1, SSRP1, ST20-MTHFS, STAG2, STAT6, STK10, STK11, STK11IP, STK16, STK17A, STK17B, STK24, STK25, STMND1, STN1, STOML2, STOX1, STRA8, STUB1, STXBP4, SUCNR1, SUMO1, SUPT16H, SUPT5H, SUPT6H, SUPV3L1, SUSD6, SUV39H1, SWAP70, SWI5, SWSAP1, SYAP1, SYCE3, SYCP1, SYCP3, SYF2, TAF1, TAF10, TAF11, TAF12, TAF13, TAF15, TAF1A, TAF1B, TAF1C, TAF1D, TAF1L, TAF9, TAF9B, TANGO2, TANGO6, TAOK1, TAOK2, TAOK3, TATDN1, TATDN2, TATDN3, TBX21, TCEA1, TCF3, TCF7, TCF7L1, TCF7L2, TDG, TDP1, TDP2, TDRD1, TDRD10, TDRD12, TDRD15, TDRD5, TDRD9, TDRKH, TECPR2, TEFM, TENT4A, TENT4B, TEP1, TERB1, TERF1, TERF2, TERF2IP, TERT, TET1, TET2, TET3, TEX11, TEX12, TEX15, TFAM, TFAP4, TFDP3, TFPT, TGFB1, TGFB1I1, TGFB3, THAP9, THOC1, THOC5, TICRR, TIGAR, TIMELESS, TIMMDC1, TINF2, TIPE1, TIPE2, TIPE3, TIPIN, TIPRL, TK1, TK2, TLK1, TLK2, TMBIM6, TMEM109, TMEM161A, TMEM161B, TNF, TNFAIP1, TNFAIP2, TNFAIP3, TNFAIP6, TNFAIP8, TNFAIP8L2-SCNM1, TNFRSF10A, TNFRSF10B, TNFRSF10C, TNFRSF10D, TNFRSF11A, TNFRSF11B, TNFRSF12A, TNFRSF13B, TNFRSF13C, TNFRSF14, TNFRSF17, TNFRSF18, TNFRSF19, TNFRSF1A, TNFRSF1B, TNFRSF21, TNFRSF25, TNFRSF4, TNFRSF6B, TNFRSF8, TNFRSF9, TNFSF10, TNFSF11, TNFSF12, TNFSF12-TNFSF13, TNFSF13, TNFSF13B, TNFSF14, TNFSF15, TNFSF18, TNFSF4, TNFSF8, TNFSF9, TNKS, TNKS2, TNP1, TOE1, TOM1L1, TONSL, TOP1, TOP1MT, TOP2A, TOP2B, TOP3A, TOP3B, TOPBP1, TOPORS, TP53, TP53AIP1, TP53BP1, TP53BP2, TP53I11, TP53I13, TP53I3, TP53INP1, TP53INP2, TP53RK, TP53TG3C, TP53TG5, TP63, TP73, TPR, TPRA1, TPRG1, TPRG1L, TPRKB, TPRN, TPRX1, TPT1, TRANK1, TRDMT1, TREX1, TREX2, TRIAP1, TRIM25, TRIM28, TRIM32, TRIM39-RPP21, TRIP12, TRIP13, TRPA1, TRRAP, TSEN15, TSEN2, TSEN34, TSEN54, TSN, TSNARE1, TSNAX, TSNAXIP1, TSPAN2, TSPAN3, TSPAN31, TSPAN32, TSPAN33, TSPYL2, TSSK6, TTC5, TTF1, TUBA1A, TUBA1B, TUBA1C, TUBB, TUBB1, TUBB2A, TUBB2B, TUBB3, TUBB4A, TUBB4B, TUBB6, TUBB8, TULP3, TUT1, TWIST1, TYMP, TYSND1, UBA1, UBA52, UBA7, UBB, UBC, UBE2A, UBE2B, UBE2D3, UBE2E2, UBE2L6, UBE2N, UBE2NL, UBE2T, UBE2U, UBE2V1, UBE2V2, UBE2W, UBR5, UBXN8, UCHL5, UCN, UCN2, UCN3, UFD1, UHRF1, UHRF2, UIMC1, UNG, UPF1, UPK3BL1, USB1, USP1, USP10, USP11, USP12, USP13, USP14, USP15, USP16, USP18, USP19, USP28, USP3, USP30, USP31, USP32, USP33, USP34, USP35, USP36, USP37, USP38, USP39, USP43, USP47, USP7, UTP20, UTP4, UVRAG, UVSSA, VANGL1, VANGL2, VAPB, VAV3, VCP, VCPIP1, VCPKMT, VEGFA, VEGFB, VEGFC, VKORC1, VKORC1L1, VPS29, VPS50, VRTN, WAC, WAPL, WDR33, WDR48, WHR1, WIZ, WNT1, WNT10A, WNT10B, WNT11, WNT16, WRAP53, WRN, WRNIP1, XAB2, XIAP, XPA, XPC, XRCC1, XRCC2, XRCC3, XRCC4, XRCC5, XRCC6, XRN1, XRN2, XTBD1, YAP1, YJU2B, YLPM1, YY1, YY1AP1, ZBTB32, ZBTB4, ZBTB40, ZBTB41, ZBTB42, ZBTB43, ZBTB44, ZBTB45, ZBTB46, ZBTB47, ZBTB48, ZBTB49, ZC3H12A, ZC3H12B, ZC3H12C, ZC3H12D, ZFP57, ZFPL1, ZFYVE26, ZMAT3, ZNF2, ZNF20, ZNF200, ZNF202, ZNF205, ZNF207, ZNF208, ZNF211, ZNF212, ZNF213, ZNF214, ZNF215, ZNF217, ZNF219, ZNF22, ZNF221, ZNF222, ZNF223, ZNF224, ZNF225, ZNF226, ZNF227, ZNF229, ZNF23, ZNF230, ZNF232, ZNF233, ZNF234, ZNF235, ZNF236, ZNF239, ZNF24, ZNF248, ZNF25, ZNF250, ZNF251, ZNF253, ZNF254, ZNF256, ZNF257, ZNF26, ZNF260, ZNF263, ZNF264, ZNF266, ZNF267, ZNF268, ZNF273, ZNF274, ZNF275, ZNF276, ZNF277, ZNF28, ZNF280A, ZNF280B, ZNF280C, ZNF280D, ZNF281, ZNF282, ZNF283, ZNF284, ZNF285, ZNF286A, ZNF287, ZNF292, ZNF296, ZNF385A, ZNF625, ZNF830, ZNF91, ZNF93, ZPR1, ZRANB1, ZRANB2, ZRANB3, ZSWIM7
Column: 41467_2020_15845_MOESM1_ESM.xlsx-GFPvPRE_genetable_collapsed_txt-Unnamed_0; 41467_2020_15845_MOESM1_ESM.xlsx-HR_vs_SSTR_Screen_Comparison-Unnamed_5
Caption: with a GFP sequence template that converts BFP to GFP upon successful HR8 (Fig. **1a**)  Supplementary Dataset 1

Paper: PMC7193628 (part 3 of 4)
